Paper: PMC9808982
Source: Rummagene, which extracts columns of genes from supplementary tables. Genes are given as human symbols even where the study used another organism, and not in the table's order.

Column: 12903_2022_2638_MOESM4_ESM.csv--display_name
Caption: (Fig. 6B). The detailed process of hub gene detection was shown in Additional file **4**  Additional file 4. Detailed process of hub gene detection
Genes (30): ACTG1, ANPEP, B3GALNT1, C1QBP, CALML4, CNGB1, CS, ENPP3, ETV6, FOLR1, GIPC1, GNB5, GPX1, HMOX1, IGF2BP2, LOX, MYO1F, NMNAT1, NOSIP, PDCD1LG2, PGM2, RCSD1, SMARCA4, SNAI1, SNAI2, STAT3, SYNCRIP, TULP1, VDAC1, ZNF558

Column: 12903_2022_2638_MOESM4_ESM.csv--name; 12903_2022_2638_MOESM4_ESM.csv--shared_name
Caption: (Fig. 6B). The detailed process of hub gene detection was shown in Additional file **4**  Additional file 4. Detailed process of hub gene detection
Genes (29): ACTG1, ANPEP, B3GALNT1, C1QBP, CALML4, CNGB1, CS, ENPP3, FOLR1, GIPC1, GNB5, GPX1, HMOX1, IGF2BP2, LOX, MYO1F, NMNAT1, NOSIP, PDCD1LG2, PGM2, RCSD1, SMARCA4, SNAI1, SNAI2, STAT3, SYNCRIP, TULP1, VDAC1, ZNF558

Column: 12903_2022_2638_MOESM3_ESM.xlsx-Sheet1-gene; 12903_2022_2638_MOESM3_ESM.xlsx-Sheet1-gene_1
Caption: form (Fig. 5B). The detailed process of GO analysis was shown in Additional file **3**  Additional file 3. Detailed process of GO analysis
Genes (31): ACTG1, AEBP2, ALKBH8, ANTXR1, ASCL3, BMPR1A, CNGB1, ESRRA, ETV6, FOXD1, FSCN3, GNAT1, GNB5, GPX1, MBD3L1, METTL14, NFIC, PCSK9, PNMT, PRKAR1A, RCSD1, SLC22A4, SMARCA4, SNAI1, SNAI2, SPAG1, STAT3, SYNCRIP, THAP6, TMEM119, TULP1

Column: 12903_2022_2638_MOESM2_ESM.docx-0-Gene
Caption: The detailed sequences of the primers for each gene are listed in Additional file **2**  Additional file 2. Table S1. The detailed sequences of the primers for each gene
Genes (6): ACTG1, GAPDH, GNB5, HMOX1, LOX, STAT3
